Gene lists read by software from the paper's tables and supplementary files (Rummagene). Names were converted to human gene symbols, whatever the organism studied; row order is not kept.

Genes (9): CHD8, CHD3, CHD5, CHD4, CHD2, CHD6, CHD9, CHD7, CHD1
Column: MOL2-11-1348.nxml--Gene
Caption: growth factor receptor 2‐enriched (HER2+), basal‐like, and normal‐like breast cancers (Cancer Genome Atlas Network, 20**1**)  Frequency (%) of CHD genetic alterations and expression levels in 960 TCGA breast cancersAmpCHD1CHD2CHD3CHD4CHD5CHD6CHD7CHD8CHD9

Paper: PMC5623824
